Gene lists read by software from the paper's tables and supplementary files (Rummagene). Names were converted to human gene symbols, whatever the organism studied; row order is not kept.

Genes (8): LCE1E, LCE2A, LCE2C, LCE1B, LCE1F, LCE1A, KRT2, LCE2B
Column: v1.xml-Table_4-Cluster_2

Genes (38): MMP9, COL5A1, MUC4, EMID1, COL16A1, MATN2, TIMP3, DPT, LUM, BGN, LGALS3, LAMB3, COL3A1, SPON1, ACHE, MMP3, COL5A2, WNT11, COL1A1, LAMA3, MMP23B, WNT10A, MMP15, COMP, IMPG1, COL1A2, MMP1, LAMC2, FN1, WNT7A, ZP2, COL18A1, SPARC, MMP7, DAG1, TIMP1, TNC, AMBN
Column: v1.xml-Table_4-Cluster_4

Genes (29): CHFR, ANXA1, BUB1, CDK6, DCTN1, CLIP1, BCL6, E2F4, CDKN3, CKS2, FOXN3, FANCD2, SKA2, PDS5B, BRCA2, NAE1, CYP26B1, CCNDBP1, BOP1, EXO1, AKAP8, CDC25A, CDCA8, CCNE1, CUL4B, BLM, CDC16, ACVR1B, EIF4G2
Column: v1.xml-Table_4-Cluster_7

Genes (34): ID4, KIF2A, PSMC5, PSMB9, NUSAP1, INCENP, NCAPG2, MCM3, MYH9, KHDRBS1, ILF3, IFNW1, PDPN, GPR132, HORMAD1, AFAP1L2, PELO, PPP2R3B, PSMC6, NOTCH2, KIF11, GTPBP4, KIF23, MCM7, PBK, PSMD12, MAPRE1, KLHDC3, GTSE1, FOXC1, CXCL8, PSMD10, MCM6, PPP1CB
Column: v1.xml-Table_4-Unnamed_3

Genes (29): TXNIP, PSME2, TUBB, PTPRC, TAF1, RANBP1, SKP1, TBX3, UBE2I, SMC2, SMARCB1, TTN, RUNX3, RB1CC1, XRCC2, RUVBL1, STK11, SGO1, TTK, UHMK1, SGO2, TOP3A, RCC1, TDRD1, SPC25, PSME1, TACC3, WTAP, TREX1
Column: v1.xml-Table_4-Unnamed_4

Paper: PMC4336194
